Source: Rummagene, which extracts columns of genes from supplementary tables. Genes are given as human symbols even where the study used another organism, and not in the table's order.

Genes (22): AGTR1, AGTR2, AVPR2, C5AR1, CALCR, CCR5, EDNRB, FSHR, GHSR, GIPR, GLP1R, GLRA2, GNRHR, MC4R, OPRK1, OPRM1, PTH1R, SCTR, SSR2, TACR1, TFRC, TSHR
Column: 12276_2025_Article_1497.nxml-Table_1-GPCR

Paper: PMC12322139
